Paper: PMC6204663
Source: Rummagene, which extracts columns of genes from supplementary tables. Genes are given as human symbols even where the study used another organism, and not in the table's order.

Column: Data_Sheet_1.DOCX-1-Nearest_gene_5
Caption: caused by low LD in detecting small-effect QTLs when using low-density BeadChip (Supplementary Figure **S1**)  Click here for additional data file
Genes (111): ADGRF5, PNOC, DMRT2, DOK5, PRPS2, EFR3B, USP20, ANOS1, IRF2, MINK1, SHROOM3, FAM149A, SGO1, TIAM1, STARD8, CHST12, SLC4A7, ARPP21, GTF2IRD1, PLPP4, ARHGAP30, DNAAF11, PDZD2, ITK, FERMT1, COG7, SLC6A14, C8orf48, ZDBF2, GUCY1A1, PLCB4, FGF14, AZI2, NET1, KRTAP27-1, CAPN5, RASGRF1, SLC29A1, FADD, TKFC, DNAJC3, TATDN1, SPATA6, CC2D2A, NELFCD, ZMAT4, PMEPA1, ATF7IP, HS6ST3, TLR4, TAAR6, LNX1, E2F6, TNXB, TECRL, CD46, SMAD5, HK1, RCOR1, CAMK1D, TTC4, NNMT, GALR1, TRIM27, GRM4, DCN, ITGBL1, MYO10, CLCN5, KCNK1, CDYL2, MYH1, PTPRT, TUSC3, INTS12, HINT1, MSL3, ETV6, NLGN4X, NLGN1, PRSS48, ALG14, PAAF1, VWC2, PARM1, CNTN5, LUZP2, PAX3, LLPH, OVCH2, TRRAP, PRRG1, RTF1, CDC5L, C2orf76, USP10, ZBTB18, APOL6, CYP46A1, DNAL1, MSX1, FAM186A, OTOP1, COL4A6, PRDM12, CTPS2, RBP5, NALF1, CDH4, ADAMTS1, MTDH

Column: Data_Sheet_1.DOCX-2-Nearest_gene_4
Caption: caused by low LD in detecting small-effect QTLs when using low-density BeadChip (Supplementary Figure **S1**)  Click here for additional data file
Genes (14): KCNT2, MTHFSD, KCNK10, SLC25A48, BRD3, LCLAT1, GPAT3, UBR3, BCL2L14, ZRANB1, RNF144B, TMC7, DTL, ANTXR1

Column: fgene-09-00401.nxml--Nearest_gene
Caption: and detailed information across the three different stages are presented in Figure 3, Table **1**  Genome-wide significant loci associated with erythroid traits at day 18 obtained by single-trait GWASFUBP3USP42STK33AXIN2OR6A2APOHWDYHV1EIF2AK1TMC7BCL2L14CDYL2KLKB1SHROOM3PDGFCTECRL
Genes (15): OR6A2, BCL2L14, CDYL2, PDGFC, NTAQ1, EIF2AK1, FUBP3, USP42, KLKB1, SHROOM3, APOH, STK33, AXIN2, TECRL, TMC7
